Paper: PMC10295348
Gene lists read by software from the paper's tables and supplementary files (Rummagene). Names were converted to human gene symbols, whatever the organism studied; row order is not kept.

Column: antioxidants-12-01280.pdf-2-Unnamed_0
Genes (11): APOE GCLC GGT1 GPX1 GPX3 GSR GSTA5 NFE2L1 PON2 PRDX6 SELENOP

Column: antioxidants-12-01280.pdf-4-Unnamed_0
Genes (7): GCLC GGT1 GPX1 GPX3 GSR GSTA5 PRDX6
